Source: Rummagene, which extracts columns of genes from supplementary tables. Genes are given as human symbols even where the study used another organism, and not in the table's order.

Genes (16): ATF3, BHLHE40, CCN1, CCN2, DUSP1, EGR1, EIF4B, IER2, JUN, JUNB, KLF10, NR4A1, RHOB, RPL11, RPL7A, TOB1
Column: mmc7.xlsx-Codon_Usage_Frequency-Gene
Caption: a clear delay between ribosome binding and protein synthesis (Figures 6A and S6A and **Table S6**)  Table S6. Codon Bias, Related to Figure 6

Genes (17): ATF3, BHLHE40, CCN1, CCN2, DUSP1, EGR1, EIF4B, IER2, JUN, JUNB, KLF10, NR4A1, RHOB, RPL11, RPL7A, TOB1, ZFP36L1
Column: mmc7.xlsx-Codon_Usage_Deviation-Gene
Caption: a clear delay between ribosome binding and protein synthesis (Figures 6A and S6A and **Table S6**)  Table S6. Codon Bias, Related to Figure 6

Genes (1729): A2M, AARS1, ABCB7, ABCC3, ABCD3, ABCE1, ABCF1, ABCF3, ABHD14B, ABL1, ABLIM1, ACAA2, ACACA, ACAD9, ACADM, ACADVL, ACAT1, ACAT2, ACBD3, ACIN1, ACKR3, ACLY, ACO2, ACOT1, ACOT7, ACOT9, ACOX1, ACP1, ACSL3, ACSL4, ACTA1, ACTB, ACTN1, ACTN4, ACTR1A, ACTR3, ADAM10, ADGRG1, ADRM1, ADSL, ADSS2, AFG2A, AGRN, AHCY, AHCYL1, AHNAK, AHNAK2, AHSA1, AIFM1, AIMP1, AIMP2, AIP, AJUBA, AK1, AK2, AK3, AK9, AKAP12, AKAP9, AKR1B1, AKR1C1, AKR1C2, AKR1C3, ALAS1, ALDH1A1, ALDH1B1, ALDH3A1, ALDH3A2, ALDH3B1, ALDH7A1, ALDH9A1, ALDOA, ALDOC, ALYREF, AMOTL1, AMOTL2, ANKH, ANKLE2, ANKRD17, ANLN, ANTXR1, ANXA1, ANXA11, ANXA2, ANXA3, ANXA4, ANXA5, ANXA6, ANXA7, AP1B1, AP1G1, AP1M1, AP2B1, AP2M1, AP2S1, AP3B1, AP3D1, AP3M2, APEH, APLP2, APP, ARCN1, ARF4, ARF5, ARFGAP2, ARHGEF7, ARID1B, ARL1, ARL6IP5, ARL8B, ARMC6, ARMCX2, ARPC2, ARPC3, ARPC4, ARPC5, ASNS, ASPH, ASPM, ATAD2, ATAD3A, ATAD3C, ATF1, ATF3, ATF6, ATF6B, ATIC, ATP1A1, ATP1B3, ATP2A1, ATP2A2, ATP2B1, ATP5F1A, ATP5F1B, ATP5F1C, ATP5F1D, ATP5IF1, ATP5MC1, ATP5ME, ATP5MF, ATP5MG, ATP5PB, ATP5PD, ATP5PO, ATP6AP1, ATP6AP2, ATP6V1A, ATP6V1E1, ATP6V1H, ATXN10, ATXN2L, AURKA, B4GALT1, BAG2, BAG3, BAG6, BASP1, BAZ1B, BAZ2A, BCAP31, BCAS2, BCLAF1, BHLHE40, BID, BLVRA, BNIP3, BOP1, BRD3, BRD8, BRIX1, BSG, BST2, BTBD3, BTF3, BUB1B, BUB3, BUD23, BZW1, BZW2, C12orf57, C19orf33, C19orf53, C1orf198, C3, CACYBP, CAD, CALD1, CALM1, CALML3, CALU, CAND1, CANX, CAP1, CAPG, CAPN1, CAPN2, CAPNS1, CAPRIN1, CAPZA1, CAST, CAT, CAVIN1, CBR1, CBR3, CBS, CBX3, CBX5, CC2D1A, CCAR2, CCDC124, CCDC47, CCDC50, CCDC80, CCDC86, CCN1, CCN2, CCNA2, CCNB1, CCNB2, CCNT1, CCPG1, CCT2, CCT3, CCT4, CCT5, CCT6A, CCT7, CCT8, CD2BP2, CD44, CDC27, CDC37, CDC42EP2, CDC5L, CDC6, CDC7, CDC73, CDCA5, CDCA8, CDH13, CDK1, CDK11A, CDK12, CDK2, CDK5RAP2, CDK5RAP3, CDK9, CDKN1A, CDKN2A, CDT1, CEBPZ, CENPF, CEP170, CETN2, CFL1, CFL2, CHAMP1, CHCHD2, CHCHD3, CHD4, CHD8, CHMP1A, CHMP1B, CHMP2A, CHMP2B, CHMP3, CHMP4B, CHP1, CHRAC1, CHTF8, CIZ1, CKAP2L, CKAP4, CKB, CLIC1, CLNS1A, CLSPN, CLSTN1, CLTA, CLTC, CLU, CLUH, CMPK1, CNDP2, CNN2, CNOT1, CNOT12, COL12A1, COL14A1, COL4A2, COL5A1, COL8A1, COPA, COPB1, COPB2, COPG1, COPRS, COPS2, COPS3, COPS4, COPZ1, CORO1B, CORO1C, COTL1, COX14, COX4I1, COX5A, COX5B, COX6C, COX7A2, COXFA4, CPD, CPNE1, CPS1, CPSF1, CPSF2, CPSF6, CPT1A, CRIM1, CRIP1, CRIPT, CS, CSDE1, CSE1L, CSNK1D, CSNK1E, CSNK2B, CST3, CSTF2, CTNNA1, CTNNAL1, CTNNB1, CTNNBL1, CTNND1, CTPS1, CTSD, CTSL, CTTN, CTTNBP2NL, CUEDC2, CUL4A, CUL4B, CYB5R3, CYBA, CYFIP1, CYP1B1, CYP51A1, DAB2, DAG1, DARS1, DBI, DBNL, DCTN1, DCTN2, DCTPP1, DDB1, DDB2, DDT, DDX1, DDX17, DDX19A, DDX21, DDX23, DDX24, DDX27, DDX39A, DDX39B, DDX3X, DDX42, DDX46, DDX47, DDX5, DDX52, DDX54, DDX56, DDX6, DEGS1, DEK, DHCR7, DHFR, DHRS3, DHX15, DHX9, DIAPH1, DIDO1, DIS3, DKC1, DLAT, DLD, DLGAP5, DLST, DMAP1, DMD, DNAJA1, DNAJB1, DNAJB4, DNAJC11, DNAJC8, DNASE2, DNM1L, DNM2, DNMBP, DNMT1, DNTTIP2, DPM3, DPYD, DPYSL2, DPYSL3, DRG1, DSG2, DSN1, DSTN, DTL, DUSP1, DUT, DVL1, DYNC1H1, DYNC1I2, EBNA1BP2, ECE1, ECH1, ECHDC1, ECHS1, ECI1, ECT2, EDIL3, EEF1A1, EEF1B2, EEF1D, EEF1G, EEF2, EEFSEC, EFTUD2, EGR1, EHBP1L1, EHD1, EHD2, EIF2A, EIF2S1, EIF2S2, EIF2S3, EIF3A, EIF3B, EIF3C, EIF3D, EIF3E, EIF3F, EIF3G, EIF3H, EIF3I, EIF3L, EIF4A1, EIF4A3, EIF4B, EIF4G1, EIF4G3, EIF4H, EIF5, EIF5A, EIF5A2, EIF5B, EIF6, ELAC2, ELAVL1, ELP1, EMC1, EMD, ENO1, EPB41L1, EPHA2, EPHA7, EPHX1, EPN1, EPPK1, EPRS1, ERH, ERLIN1, ERMP1, ERP29, ERP44, ESYT1, ETF1, ETFA, ETFB, ETS2, EWSR1, EXOC3, EXOC4, EXOSC10, EXOSC2, EZR, FADS1, FAM120A, FAM186A, FAM50A, FARP1, FARSA, FARSB, FASN, FAU, FBL, FBLN1, FBN1, FDFT1, FDPS, FEN1, FERMT2, FH, FIGNL1, FIS1, FKBP10, FKBP1A, FKBP4, FKBP5, FKBP9, FLII, FLNA, FLNB, FLOT1, FN1, FNDC3B, FOXC2, FOXK2, FSCN1, FSTL1, FUBP1, FUBP3, FUS, FXR1, G3BP1, G3BP2, G6PD, GALNT2, GALNT7, GANAB, GAPDH, GAPVD1, GART, GATA6, GATAD2A, GATAD2B, GBP1, GBP2, GCN1, GDF15, GDI1, GDI2, GEMIN4, GET3, GFM1, GHITM, GIGYF2, GIPC1, GLG1, GLO1, GLOD4, GLRX3, GLS, GLUD1, GLUL, GMNN, GMPS, GNAI1, GNAI2, GNAI3, GNAS, GNB3, GNG12, GNL2, GNL3, GNL3L, GNS, GOLGA2, GOLM1, GOLPH3, GOT1, GOT2, GPATCH8, GPC1, GPD2, GPI, GPRC5A, GRB2, GRHPR, GRN, GRSF1, GSN, GSPT1, GSR, GSS, GSTK1, GSTM2, GSTM3, GSTO1, GSTP1, GTF2I, GTF3C1, GTPBP4, GTSE1, H1-10, H1-2, H1-4, H1-5, H2AC12, H2AC7, H2AZ1, H2BC11, H2BC12, H2BC14, H3-3A, H3C1, H4C1, HACD2, HADH, HADHA, HADHB, HARS1, HCFC1, HDAC1, HDGF, HDLBP, HEBP1, HELLS, HERC1, HERPUD1, HGS, HINT1, HJURP, HK1, HK2, HLA-A, HLA-C, HLA-G, HMGB1, HMGCR, HMGCS1, HMOX1, HMOX2, HNRNPA0, HNRNPA1, HNRNPA2B1, HNRNPA3, HNRNPAB, HNRNPC, HNRNPD, HNRNPDL, HNRNPF, HNRNPH1, HNRNPH2, HNRNPH3, HNRNPK, HNRNPL, HNRNPM, HNRNPR, HNRNPU, HNRNPUL1, HNRNPUL2, HP1BP3, HPRT1, HSD17B10, HSD17B4, HSDL2, HSP90AA1, HSP90AB1, HSP90B1, HSPA1A, HSPA4, HSPA5, HSPA8, HSPA9, HSPB1, HSPD1, HSPE1, HSPG2, HSPH1, HUWE1, HYOU1, IARS1, ID3, IDH1, IDH3G, IDI1, IER2, IGBP1, IGF2BP3, IGHMBP2, IK, IL18, ILF2, ILF3, ILK, IMMT, IMPDH2, INCENP, INF2, INPPL1, INTS1, INTS11, IPO5, IPO7, IPO9, IQGAP1, IQGAP3, IRF2BP2, IRF2BPL, IRS2, ISG15, IST1, ITGA11, ITGA3, ITGA5, ITGAV, ITGB1, ITGB4, ITM2B, ITPK1, ITPR3, JAK1, JUN, JUNB, JUP, KANK2, KARS1, KDM1A, KDM2A, KDM3B, KHDRBS1, KHSRP, KIAA1671, KIF11, KIF1C, KIF20A, KIF22, KIF23, KIF2A, KIF2C, KIF5B, KIFC1, KIFC3, KIRREL1, KLF10, KLF5, KLHDC10, KMT2D, KNSTRN, KPNA2, KPNB1, KTN1, LAMB1, LAMB2, LAMB3, LAMC1, LAMP1, LANCL1, LAP3, LARP1, LARP4, LARS1, LASP1, LDHA, LDHB, LDLR, LGALS1, LGALS3BP, LIG1, LIMCH1, LIN7C, LITAF, LIX1L, LMAN1, LMAN2, LMNA, LMNB1, LMNB2, LMO7, LONP1, LOX, LOXL2, LPL, LPP, LRP11, LRPPRC, LRRC42, LRRC47, LRRC7, LSM3, LSM4, LSS, LTA4H, LTV1, LUC7L2, LUZP1, LYPLA2, MACROH2A1, MAD1L1, MAGED2, MAGEF1, MAP1B, MAP1LC3A, MAP1S, MAP4, MAP4K4, MAP7, MAPK1, MAPRE1, MAT2A, MATR3, MBD4, MCAM, MCL1, MCM2, MCM3, MCM4, MCM5, MCM6, MCM7, MDH1, MDH2, ME1, MED17, MELK, MEPCE, METTL13, MFAP1, MFN2, MGST3, MIDEAS, MIF, MISP, MKI67, MLF2, MMUT, MN1, MOB1B, MORF4L1, MORF4L2, MOV10, MPG, MRE11, MRM3, MRPL13, MRPL17, MRPL23, MRPL38, MRPL4, MRPL45, MRPL47, MRPL49, MRPL58, MRPS15, MRPS16, MRPS2, MRPS25, MRPS7, MRTFB, MSH2, MSH6, MSLN, MSN, MT-CO2, MTA2, MTA3, MTAP, MTCH2, MTDH, MTHFD1, MTHFD1L, MTHFD2, MTREX, MUC16, MVP, MYADM, MYBBP1A, MYC, MYDGF, MYG1, MYH10, MYH13, MYH9, MYL12A, MYL6, MYL9, MYO10, MYO1C, MYO1E, MYOF, MZT2B, NAA15, NACA, NACC1, NANS, NAP1L1, NAP1L4, NAPA, NASP, NAV1, NBR1, NCAPD2, NCAPG, NCAPG2, NCAPH, NCAPH2, NCBP1, NCEH1, NCKIPSD, NCOA4, NCOR2, NDC80, NDFIP2, NDRG1, NDRG3, NDUFA10, NDUFA13, NDUFA5, NDUFA6, NDUFAB1, NDUFB10, NDUFB11, NDUFB4, NDUFB7, NDUFS1, NDUFS2, NDUFS3, NDUFS7, NEDD9, NELFE, NFIB, NFKB1, NFKB2, NHERF1, NHP2, NIBAN2, NIPBL, NME1, NME2, NMT1, NNT, NOB1, NOL11, NOL6, NOLC1, NOMO2, NOMO3, NONO, NOP2, NOP56, NOP58, NOPCHAP1, NOSIP, NOTCH2, NPEPPS, NPM1, NPNT, NQO1, NR3C1, NR4A1, NR4A3, NRAS, NRDC, NSA2, NSDHL, NSF, NSRP1, NSUN2, NUCB1, NUCKS1, NUCLEOLIN, NUDC, NUDT1, NUDT21, NUFIP2, NUMA1, NUP107, NUP155, NUP160, NUP188, NUP210, NUP35, NUP85, NUP88, NUP93, NUP98, NUSAP1, NUTF2, OCIAD1, ODC1, ODF2, OGA, OGDHL, OGT, OLA1, OLFML2A, ORMDL2, OS9, OSBPL8, OSBPL9, OSER1, OTULIN, OXCT1, OXSR1, P4HB, PA2G4, PABPC1, PABPC4, PABPN1, PACS1, PACSIN3, PAFAH1B1, PAICS, PAIP2, PAK2, PALLD, PALM2AKAP2, PAPSS1, PARK7, PARP1, PARP4, PAWR, PBK, PBXIP1, PC, PCBP1, PCBP2, PCCB, PCNA, PCNP, PCSK9, PCYT2, PDAP1, PDCD10, PDCD4, PDCD6IP, PDE2A, PDE3A, PDE4DIP, PDHA1, PDHB, PDIA3, PDIA4, PDIA6, PDLIM5, PDLIM7, PDS5B, PDXDC1, PEBP1, PEG10, PEPD, PFAS, PFDN1, PFDN5, PFDN6, PFKM, PFKP, PFN1, PGAM2, PGD, PGK1, PGM1, PGRMC1, PGRMC2, PHAX, PHB2, PHF6, PHGDH, PHLDA2, PHLDB2, PHPT1, PIAS2, PIBF1, PICALM, PIGS, PIP4K2C, PJA2, PKM, PLA2G4A, PLD3, PLEC, PLK1, PLK2, PLK3, PLOD1, PLOD2, PLOD3, PLS3, PLXNB2, PML, PMPCB, PMVK, PNP, PNRC1, PODXL, POLA1, POLD1, POLD2, POLD3, POLDIP3, POLR1E, POLR2A, POLR2B, POLR2E, POLR2K, POLR2L, POLR3A, POMP, PPA1, PPAN, PPDPF, PPIA, PPIB, PPIF, PPIL4, PPL, PPM1G, PPME1, PPP1CA, PPP1CB, PPP1R13L, PPP1R3C, PPP2CA, PPP2CB, PPP2R1A, PPP2R2A, PPP4C, PPP6C, PPP6R1, PPT1, PQBP1, PRDX1, PRDX6, PRELID1, PREP, PRIM2, PRKAA1, PRKAR1A, PRKAR2A, PRKCSH, PRKDC, PRMT1, PRMT5, PRPF19, PRPF3, PRPF6, PRPF8, PRPS2, PRPSAP1, PRR11, PRRC1, PRRC2B, PRRC2C, PSAP, PSAT1, PSIP1, PSMA1, PSMA2, PSMA4, PSMA5, PSMA6, PSMA7, PSMB1, PSMB3, PSMB4, PSMB5, PSMB6, PSMB7, PSMB8, PSMC1, PSMC2, PSMC3, PSMC4, PSMC5, PSMD1, PSMD11, PSMD12, PSMD13, PSMD14, PSMD2, PSMD3, PSMD4, PSMD6, PSMD8, PSME1, PSME3IP1, PSMG1, PSPC1, PTBP1, PTGES2, PTGR1, PTPN1, PTPN23, PTPN6, PTPRF, PTTG1, PUF60, PUM1, PUM3, PUS1, PUS7, PXDN, PXN, PYCR1, PYCR2, PYGB, QKI, QSOX1, QSOX2, RAB10, RAB11A, RAB14, RAB1A, RAB1B, RAB27A, RAB2A, RAB35, RAB5A, RAB5C, RAB6A, RAB7A, RAB9A, RABGAP1, RAC1, RAC2, RACGAP1, RACK1, RAD23B, RAD50, RAET1L, RALA, RAN, RANBP2, RANBP6, RAP1B, RARS1, RBBP4, RBM10, RBM12, RBM14, RBM22, RBM26, RBM3, RBM39, RBM4, RBM45, RBM4B, RBMS1, RBMX, RCC1, RCC2, RCL1, RDH11, RDX, RECQL, REEP5, RELA, RFC1, RFC2, RFC4, RHEB, RHOA, RHOB, RHOC, RICTOR, RLIM, RNASEH2A, RNF187, RNF20, RNF40, RNH1, RNPEP, RO60, ROCK1, ROCK2, RPA1, RPA2, RPL10, RPL10A, RPL11, RPL12, RPL13, RPL13A, RPL14, RPL15, RPL17, RPL18, RPL18A, RPL19, RPL22, RPL23, RPL23A, RPL24, RPL26, RPL27, RPL27A, RPL28, RPL29, RPL3, RPL30, RPL31, RPL32, RPL34, RPL35, RPL35A, RPL4, RPL5, RPL6, RPL7, RPL7A, RPL8, RPL9, RPLP0, RPLP2, RPN1, RPN2, RPS10, RPS11, RPS12, RPS13, RPS14, RPS15A, RPS16, RPS18, RPS19, RPS2, RPS21, RPS24, RPS25, RPS26, RPS27A, RPS28, RPS3, RPS3A, RPS4X, RPS5, RPS6, RPS6KA1, RPS7, RPS9, RPSA, RRAGA, RRAGB, RRBP1, RRM1, RRM2, RRP36, RSL1D1, RTCB, RTF2, RTL6, RTL8A, RTL8C, RTN4, RTRAF, RUSC2, RUVBL1, RUVBL2, S100A11, S100A4, S100A6, SACK1H, SAE1, SAFB, SART1, SBDS, SCAF11, SCAMP3, SCD, SCP2, SCRN1, SDAD1, SDCBP, SDHA, SDHB, SEC16A, SEC22B, SEC23A, SEC24C, SEC31A, SEC61B, SEH1L, SELENBP1, SELENOS, SEMA3C, SEPTIN10, SEPTIN11, SEPTIN7, SEPTIN9, SERBP1, SERF2, SERPINB1, SERPINB5, SERPINE1, SERPINE2, SERPINH1, SERPINI1, SET, SETX, SF1, SF3A1, SF3A2, SF3A3, SF3B1, SF3B2, SF3B3, SF3B6, SFPQ, SFXN1, SGK1, SH2D4A, SH3BGRL3, SH3BP4, SH3BP5, SH3GL1, SH3GL2, SH3GLB1, SH3GLB2, SH3PXD2B, SHMT1, SHMT2, SHTN1, SIGMAR1, SIK1, SIN3A, SKP1, SLC1A5, SLC25A1, SLC25A13, SLC25A24, SLC25A3, SLC25A5, SLC25A6, SLC2A1, SLC34A3, SLC38A1, SLC38A2, SLC38A5, SLC3A2, SLC7A11, SLC7A2, SLC7A5, SMARCA1, SMARCA2, SMARCA4, SMARCA5, SMARCC1, SMARCD1, SMARCD2, SMC1A, SMC2, SMC3, SMC4, SMG8, SMOC1, SMTN, SMU1, SNAP29, SNAPC1, SNCG, SND1, SNRNP200, SNRPA, SNRPB, SNRPB2, SNRPD2, SNRPD3, SNRPE, SNRPF, SNU13, SNW1, SON, SORD, SPART, SPIN1, SPTAN1, SPTBN1, SPTBN2, SQLE, SQSTM1, SRA1, SREBF1, SREBF2, SRF, SRFBP1, SRGAP2, SRGAP2B, SRI, SRM, SRP14, SRP54, SRP68, SRPRB, SRRM1, SRRM2, SRSF1, SRSF3, SRSF5, SSBP2, SSR3, SSR4, SSRP1, ST13, STAG2, STARD7, STAT1, STAT3, STAU1, STAU2, STEAP3, STEEP1, STIP1, STK26, STK38L, STMN1, STOM, STOML2, STRAP, STRBP, STT3A, STX5, STXBP1, SUB1, SUCLA2, SUCLG2, SUMO2, SUN1, SUN2, SUPT16H, SUPT5H, SUZ12, SYAP1, SYNCRIP, SYNM, TAF15, TAF6, TAF7, TAF9, TAF9B, TAGLN, TAGLN2, TALDO1, TAPBP, TARS1, TAX1BP1, TBCA, TBL3, TCAF1, TCEA1, TCEAL4, TCF12, TCHH, TCOF1, TCP1, TES, TFAM, TFG, TFRC, TGFB1I1, TGFBI, TGM2, THBS1, THOP1, THRAP3, THYN1, TIMELESS, TIMP1, TIMP2, TIPARP, TIPRL, TJP1, TJP2, TK1, TKFC, TKT, TLN1, TLN2, TMBIM6, TMCO1, TMED4, TMED9, TMEM109, TMEM43, TMEM9, TMOD3, TMPO, TMPRSS7, TMSB10, TMSB4X, TMX1, TMX2, TNFAIP1, TNPO1, TNS3, TNS4, TOB1, TOMM5, TOMM70, TOP1, TOP2A, TPI1, TPM1, TPM2, TPM3, TPM4, TPP2, TPR, TPX2, TRABD, TRAFD1, TRAP1, TRAPPC1, TRAPPC3, TRIM25, TRIM27, TRIM28, TRIP12, TRIP13, TRIR, TRMT1, TRMT112, TRRAP, TRUB2, TSC22D1, TSLIG3A, TSR1, TTC1, TTC4, TUBA1C, TUBA4A, TUBB, TUBB4A, TUBB4B, TUBB6, TUBG1, TUFM, TUFT1, TWF1, TXLNA, TXN, TXNDC17, TXNL1, TXNRD1, TYMS, U2AF2, UBA1, UBAC2, UBAP2, UBAP2L, UBC, UBE2N, UBE2R2, UBE2V2, UBL5, UBL7, UBQLN2, UBR4, UBR7, UBTF, UBXN1, UFD1, UGDH, UHRF1, UNC45A, UPF1, UQCRC1, UQCRC2, USP1, USP11, USP14, USP5, UTP14A, UTP18, VAPA, VAPB, VARS1, VASP, VAT1, VCL, VCP, VDAC1, VDAC2, VIM, VIRMA, VPS26A, VPS28, VPS35, VPS52, WASF2, WBP11, WDHD1, WDR1, WDR18, WDR3, WDR36, WDR46, WDR6, WDR76, WEE1, WNK1, WNT5A, WNT5B, WTAP, XPO1, XPO5, XRCC5, XRCC6, YARS1, YBX1, YBX3, YLPM1, YME1L1, YTHDF1, YTHDF2, YWHAB, YWHAE, YWHAG, YWHAH, YWHAQ, YWHAZ, ZC3H14, ZC3H15, ZC3HAV1, ZFAND5, ZFP36L1, ZFP91, ZFR, ZMAT2, ZNF622, ZNF638, ZWINT, ZXDC, ZYX
Column: mmc4.xlsx-EGF_30min_Proteins_Median_Norm-Gene
Caption: Table S3. EGF 30 min Time Course, Related to Figure 3

Genes (1135): A2M, AARS1, ABCB7, ABCF1, ABL1, ABLIM1, ACAA2, ACACA, ACADM, ACADVL, ACAT1, ACIN1, ACLY, ACOT7, ACSL3, ACSL4, ACTB, ACTN1, ACTN4, ADAM10, ADRM1, ADSL, AFG2A, AGRN, AHCY, AHNAK, AHNAK2, AIMP2, AIP, AJUBA, AK1, AK2, AK9, AKR1B1, AKR1C1, ALAS1, ALDH1A1, ALDH3A1, ALDH3A2, ALDH3B1, ALDOA, ALDOC, ALYREF, AMOTL1, AMOTL2, ANKLE2, ANKRD17, ANLN, ANXA1, ANXA11, ANXA2, ANXA3, ANXA5, ANXA6, AP1G1, AP1M1, AP2M1, AP2S1, AP3B1, APEH, APP, ARF4, ARFGAP2, ARL1, ARL6IP5, ARMCX2, ARPC2, ARPC4, ARPC5, ASNS, ASPM, ATAD3A, ATF1, ATF6B, ATIC, ATP1A1, ATP1B3, ATP2A2, ATP2B1, ATP5F1A, ATP5F1B, ATP5F1C, ATP5F1D, ATP5IF1, ATP5MC1, ATP5ME, ATP6AP1, ATP6AP2, ATP6V1A, ATP6V1H, ATXN10, ATXN2L, AURKA, B4GALT1, BAG6, BASP1, BAZ1B, BHLHE40, BNIP3, BOP1, BRD3, BRD8, BSG, BTF3, BUB1B, BUB3, BUD23, BZW1, C12orf57, C3, CACYBP, CAD, CALD1, CANX, CAP1, CAPG, CAPNS1, CAPRIN1, CAST, CAVIN1, CBR1, CBX3, CBX5, CC2D1A, CCDC47, CCDC80, CCDC86, CCN1, CCN2, CCNB1, CCNB2, CCNT1, CCPG1, CCT2, CCT3, CCT4, CCT5, CCT6A, CCT7, CCT8, CDC42EP2, CDC5L, CDC6, CDC73, CDCA5, CDK1, CDK12, CDK2, CDKN1A, CDKN2A, CDT1, CEBPZ, CENPF, CEP170, CETN2, CFL1, CHCHD3, CHD4, CHMP1A, CHMP1B, CHMP2A, CHMP2B, CHP1, CHTF8, CIZ1, CKB, CLIC1, CLNS1A, CLSTN1, CLTA, CLTC, CLU, CLUH, CMPK1, CNDP2, CNN2, COL12A1, COL4A2, COL5A1, COL8A1, COPA, COPB1, COPG1, COPS2, COPS4, COPZ1, COX4I1, COX5B, COX6C, COX7A2, COXFA4, CPNE1, CPS1, CPT1A, CRIPT, CS, CSDE1, CSE1L, CSNK1D, CSNK1E, CST3, CTNNA1, CTNNAL1, CTNNB1, CTSD, CTSL, CTTN, CTTNBP2NL, CUL4A, CYB5R3, CYFIP1, CYP1B1, CYP51A1, DAB2, DARS1, DBI, DBNL, DCTN1, DCTN2, DDB1, DDB2, DDT, DDX1, DDX17, DDX19A, DDX21, DDX23, DDX24, DDX27, DDX39B, DDX3X, DDX42, DDX46, DDX47, DDX5, DDX52, DDX54, DEK, DHFR, DHRS3, DHX15, DHX9, DIAPH1, DIDO1, DKC1, DLD, DLGAP5, DLST, DNAJA1, DNAJB1, DNAJB4, DNAJC11, DNAJC8, DNASE2, DNM2, DNMT1, DNTTIP2, DPM3, DPYSL2, DPYSL3, DSG2, DTL, DUSP1, DUT, DVL1, DYNC1I2, EBNA1BP2, ECE1, ECH1, ECHDC1, ECHS1, ECI1, EDIL3, EEF1A1, EEF1B2, EEF1D, EEF1G, EEF2, EFTUD2, EGR1, EHD2, EIF2S1, EIF2S2, EIF2S3, EIF3A, EIF3B, EIF3C, EIF3D, EIF3E, EIF3F, EIF3H, EIF3I, EIF3L, EIF4A1, EIF4A3, EIF4B, EIF4G1, EIF4G3, EIF5, EIF5A, EIF5B, EIF6, ELAVL1, EMC1, EMD, ENO1, EPPK1, EPRS1, ERH, ERMP1, ERP29, ERP44, ESYT1, ETF1, ETFB, EWSR1, EXOSC10, EXOSC2, EZR, FADS1, FAM120A, FAM50A, FARSA, FARSB, FASN, FAU, FBL, FBLN1, FBN1, FDFT1, FDPS, FEN1, FERMT2, FH, FLII, FLNA, FLNB, FLOT1, FN1, FOXC2, FSCN1, FSTL1, FUBP1, FUS, G3BP1, G6PD, GALNT2, GANAB, GAPDH, GAPVD1, GART, GATAD2A, GATAD2B, GBP1, GCN1, GDF15, GDI2, GET3, GFM1, GHITM, GIGYF2, GLG1, GLO1, GLS, GLUD1, GLUL, GNAI1, GNAI2, GNAS, GNB3, GNL3, GNL3L, GOLGA2, GOLPH3, GOT1, GOT2, GPATCH8, GPD2, GPI, GPRC5A, GRB2, GRHPR, GRN, GSN, GSPT1, GSR, GSS, GSTP1, GTF2I, GTF3C1, GTPBP4, GTSE1, H1-10, H1-2, H1-4, H1-5, H2AC12, H3C1, H4C1, HACD2, HADH, HADHA, HADHB, HCFC1, HDAC1, HDGF, HDLBP, HEBP1, HELLS, HGS, HINT1, HK1, HLA-A, HLA-C, HLA-G, HMGCR, HMGCS1, HMOX2, HNRNPA0, HNRNPA1, HNRNPA2B1, HNRNPA3, HNRNPC, HNRNPD, HNRNPDL, HNRNPF, HNRNPH1, HNRNPH2, HNRNPH3, HNRNPK, HNRNPL, HNRNPM, HNRNPR, HNRNPU, HNRNPUL1, HNRNPUL2, HP1BP3, HPRT1, HSD17B10, HSD17B4, HSP90AA1, HSP90AB1, HSP90B1, HSPA1A, HSPA4, HSPA5, HSPA8, HSPA9, HSPB1, HSPD1, HSPE1, HSPG2, HSPH1, HYOU1, IARS1, IDI1, IGBP1, IGF2BP3, IK, ILF3, IMPDH2, INCENP, INF2, IPO5, IPO7, IPO9, IQGAP1, IQGAP3, IRF2BPL, IRS2, ISG15, IST1, ITGA3, ITGB1, ITGB4, ITPK1, JAK1, JUN, JUNB, JUP, KANK2, KDM3B, KHDRBS1, KHSRP, KIF11, KIF1C, KIF20A, KIF22, KIF23, KIF2C, KIF5B, KIFC1, KLF10, KLF5, KMT2D, KNSTRN, KPNA2, KPNB1, KTN1, LAMB1, LAMB2, LAMB3, LAMP1, LANCL1, LAP3, LARP1, LARP4, LARS1, LASP1, LDHA, LDHB, LDLR, LGALS1, LGALS3BP, LIMCH1, LMAN1, LMAN2, LMNA, LMNB1, LMNB2, LMO7, LONP1, LOXL2, LPL, LPP, LRPPRC, LRRC42, LRRC7, LSM3, LSM4, LSS, LTV1, LYPLA2, MACROH2A1, MAGED2, MAP1B, MAP1S, MAP4, MAP4K4, MAP7, MAPRE1, MAT2A, MATR3, MCL1, MCM2, MCM3, MCM4, MCM5, MCM6, MCM7, MDH1, MDH2, MED17, MFAP1, MFN2, MIDEAS, MIF, MISP, MKI67, MLF2, MN1, MOB1B, MORF4L2, MRE11, MRPL13, MRPL17, MRPL23, MRPL38, MRPL49, MRPL58, MRPS15, MRPS7, MRTFB, MSH2, MSH6, MSN, MTA2, MTAP, MTDH, MTHFD1, MTHFD2, MTREX, MUC16, MYBBP1A, MYC, MYDGF, MYG1, MYH9, MYL12A, MYL6, MYO10, MYO1C, MYO1E, MYOF, MZT2B, NACA, NACC1, NASP, NAV1, NCAPD2, NCAPG2, NCAPH, NCAPH2, NCBP1, NCEH1, NCOA4, NCOR2, NDUFA13, NDUFA5, NDUFA6, NDUFB11, NDUFB4, NDUFS1, NDUFS2, NDUFS3, NEDD9, NELFE, NFIB, NHERF1, NHP2, NIBAN2, NME1, NNT, NOMO2, NONO, NOP56, NOTCH2, NPEPPS, NPM1, NQO1, NR4A1, NRAS, NSA2, NSDHL, NSF, NSUN2, NUCB1, NUCLEOLIN, NUDC, NUDT1, NUMA1, NUP107, NUP155, NUP160, NUP35, NUP85, NUP88, NUP93, NUSAP1, NUTF2, OCIAD1, ODC1, ODF2, OGT, OTULIN, OXCT1, P4HB, PA2G4, PABPC1, PABPC4, PACS1, PACSIN3, PAICS, PAIP2, PAK2, PALLD, PALM2AKAP2, PAPSS1, PARK7, PARP1, PARP4, PBK, PC, PCBP1, PCBP2, PCCB, PCNP, PCSK9, PDAP1, PDCD10, PDCD4, PDCD6IP, PDE3A, PDHA1, PDHB, PDIA3, PDIA4, PDIA6, PDLIM5, PEBP1, PEG10, PFAS, PFDN6, PFKP, PFN1, PGD, PGK1, PGM1, PGRMC2, PHAX, PHB2, PHGDH, PHLDA2, PICALM, PJA2, PKM, PLD3, PLEC, PLK1, PLK3, PLOD1, PLOD3, PLS3, PLXNB2, PML, PMPCB, PODXL, POLA1, POLD1, POLD3, POLR1E, POLR2A, POLR2B, POLR2E, POLR2K, POLR2L, POLR3A, POMP, PPA1, PPAN, PPIA, PPIB, PPIF, PPIL4, PPL, PPM1G, PPME1, PPP1R13L, PPP2CB, PPP2R1A, PPT1, PQBP1, PRDX1, PRDX6, PRELID1, PRIM2, PRKAA1, PRKAR1A, PRKAR2A, PRKDC, PRMT1, PRPF3, PRPF6, PRPF8, PRR11, PRRC2B, PRRC2C, PSAP, PSAT1, PSIP1, PSMA1, PSMA2, PSMA4, PSMA5, PSMA7, PSMB1, PSMB3, PSMB4, PSMB6, PSMB7, PSMC1, PSMC2, PSMC3, PSMC4, PSMC5, PSMD1, PSMD11, PSMD13, PSMD14, PSMD2, PSMD3, PSMD8, PSPC1, PTBP1, PTGES2, PTGR1, PTPN1, PTPN23, PTTG1, PUF60, PUM1, PXDN, PXN, PYCR2, QKI, QSOX2, RAB10, RAB11A, RAB14, RAB35, RAB5C, RAB7A, RAC1, RACGAP1, RACK1, RAD23B, RAET1L, RALA, RANBP2, RAP1B, RBM10, RBM14, RBM26, RBM4, RBMS1, RBMX, RCC1, RCC2, RDX, RECQL, REEP5, RFC1, RFC4, RHEB, RHOA, RLIM, RNASEH2A, RNF187, RNF40, RNPEP, RO60, RPA1, RPA2, RPL10A, RPL11, RPL12, RPL13, RPL13A, RPL14, RPL15, RPL17, RPL18, RPL18A, RPL19, RPL22, RPL23, RPL23A, RPL24, RPL26, RPL27, RPL27A, RPL28, RPL29, RPL3, RPL30, RPL31, RPL32, RPL34, RPL35, RPL4, RPL5, RPL6, RPL7, RPL7A, RPL8, RPL9, RPLP0, RPN1, RPN2, RPS10, RPS11, RPS14, RPS15A, RPS16, RPS18, RPS19, RPS2, RPS24, RPS25, RPS27A, RPS28, RPS3, RPS3A, RPS4X, RPS5, RPS6, RPS7, RPSA, RRAGB, RRBP1, RRM1, RRM2, RSL1D1, RTF2, RTL8C, RTN4, RTRAF, RUSC2, RUVBL2, S100A11, S100A4, SACK1H, SAFB, SBDS, SCAF11, SCAMP3, SCD, SCP2, SDCBP, SDHA, SEC16A, SEC22B, SEC23A, SEC24C, SEC31A, SEC61B, SEH1L, SELENBP1, SELENOS, SERF2, SERPINB5, SERPINE1, SERPINE2, SERPINH1, SET, SF3A1, SF3A2, SF3A3, SF3B1, SF3B2, SF3B3, SFPQ, SFXN1, SGK1, SH3BGRL3, SH3BP4, SH3BP5, SH3GL2, SH3GLB1, SHMT2, SIK1, SIN3A, SLC25A24, SLC25A3, SLC25A5, SLC2A1, SLC34A3, SLC38A1, SLC38A5, SLC3A2, SLC7A5, SMARCA1, SMARCA2, SMARCA4, SMARCA5, SMARCD2, SMC1A, SMC2, SMC4, SMOC1, SMTN, SNAP29, SNCG, SND1, SNRNP200, SNRPB, SNRPB2, SNRPD2, SNRPD3, SNU13, SON, SORD, SPIN1, SPTAN1, SPTBN1, SPTBN2, SQLE, SQSTM1, SREBF2, SRF, SRI, SRP14, SRP54, SRP68, SRRM1, SRRM2, SRSF1, SRSF5, SSBP2, SSR3, SSR4, SSRP1, ST13, STAT1, STAU1, STAU2, STEAP3, STEEP1, STIP1, STK26, STK38L, STMN1, STOM, STRAP, STT3A, STXBP1, SUMO2, SUN2, SUPT16H, SYNCRIP, TAF15, TAF6, TAF9B, TAGLN, TAGLN2, TALDO1, TAPBP, TARS1, TAX1BP1, TBCA, TBL3, TCEA1, TCF12, TCHH, TCOF1, TCP1, TES, TFRC, TGFBI, TGM2, THBS1, THOP1, THRAP3, TIMELESS, TIMP1, TIMP2, TIPRL, TJP2, TK1, TKT, TLN1, TMBIM6, TMCO1, TMED9, TMEM109, TMOD3, TMPO, TMPRSS7, TMX2, TNFAIP1, TNPO1, TNS3, TNS4, TOB1, TOMM5, TOP1, TOP2A, TPI1, TPM1, TPM2, TPM3, TPM4, TPR, TPX2, TRABD, TRAFD1, TRAP1, TRAPPC1, TRIM27, TRIM28, TRUB2, TSLIG3A, TTC1, TTC4, TUBA1C, TUBB, TUBB4B, TUBG1, TUFM, TUFT1, TXLNA, TXN, TXNL1, TXNRD1, UBA1, UBAC2, UBAP2, UBAP2L, UBE2N, UBTF, UFD1, UGDH, UHRF1, UNC45A, UQCRC2, USP11, USP14, USP5, UTP14A, VAPB, VCL, VCP, VDAC1, VDAC2, VIM, VPS35, WBP11, WDHD1, WDR1, WDR36, WDR76, WEE1, WNK1, WTAP, XRCC5, XRCC6, YARS1, YBX1, YBX3, YTHDF2, YWHAB, YWHAE, YWHAG, YWHAQ, YWHAZ, ZC3H14, ZC3H15, ZC3HAV1, ZFAND5, ZFP36L1, ZFR, ZMAT2, ZNF622, ZWINT, ZYX
Column: mmc4.xlsx-EGF_30min_Peptides_Replicate_1-Gene
Caption: Table S3. EGF 30 min Time Course, Related to Figure 3

Genes (631): AARS1, ABCE1, ACADVL, ACLY, ACOT9, ACSL3, ACSL4, ACTB, ACTN4, ADRM1, AGRN, AHCY, AHNAK, AHNAK2, AHSA1, AIMP2, AK1, AKAP12, AKR1B1, AKR1C2, AKR1C3, ALDH7A1, ALDH9A1, ALDOA, AMOTL2, ANLN, ANXA1, ANXA11, ANXA2, ANXA5, AP2M1, ARPC4, ASNS, ASPH, ATAD3A, ATF3, ATP1A1, ATP1B3, ATP2A1, ATP5F1A, ATP5F1B, ATP5F1D, ATP5MC1, ATP5ME, ATP5PB, ATP6V1A, ATP6V1E1, ATXN10, BASP1, BAZ1B, BCAP31, BRIX1, BTF3, BUB3, C1orf198, CALD1, CALM1, CAP1, CAPG, CAPRIN1, CAST, CBX3, CBX5, CCDC50, CCN1, CCNA2, CCT2, CCT3, CCT4, CCT5, CCT6A, CCT7, CCT8, CDC5L, CDK2, CDK9, CDT1, CFL1, CFL2, CHMP2B, CHP1, CIZ1, CLTA, CLTC, CLU, CNOT12, COL12A1, COL4A2, COL5A1, COPG1, COPZ1, COX14, COX6C, COX7A2, COXFA4, CPS1, CPSF1, CS, CSDE1, CSNK1D, CSNK1E, CSTF2, CTNNA1, CTNNB1, CTTN, CYBA, CYP1B1, DAB2, DARS1, DBNL, DCTPP1, DDB1, DDX1, DDX17, DDX21, DDX23, DDX24, DDX3X, DDX42, DDX5, DEGS1, DHFR, DHX9, DIDO1, DKC1, DNM1L, DNTTIP2, DPM3, DPYSL2, DPYSL3, DSTN, DUSP1, DUT, ECHS1, ECT2, EEF1A1, EEF1B2, EEF1G, EEF2, EFTUD2, EGR1, EHBP1L1, EHD2, EIF2S1, EIF2S3, EIF3A, EIF3B, EIF3C, EIF3D, EIF3G, EIF3I, EIF4A1, EIF4A3, EIF4B, EIF4G1, ELAVL1, ENO1, EPHX1, EPPK1, EPRS1, ERP29, ETFB, EWSR1, EXOC3, EXOC4, EXOSC10, EZR, FADS1, FAM120A, FARSB, FASN, FBLN1, FBN1, FDFT1, FDPS, FEN1, FKBP4, FLII, FLNA, FLNB, FLOT1, FN1, FUBP1, FUBP3, FUS, G6PD, GANAB, GAPDH, GATA6, GATAD2B, GBP1, GDI1, GIPC1, GLOD4, GLS, GNAS, GNL3, GOLGA2, GOLM1, GOT1, GOT2, GPC1, GPI, GRHPR, GRSF1, GSN, GSS, H1-10, H1-4, H2AZ1, H2BC12, H3C1, H4C1, HADHA, HCFC1, HDLBP, HELLS, HERPUD1, HLA-A, HMOX1, HNRNPA1, HNRNPA2B1, HNRNPC, HNRNPH2, HNRNPH3, HNRNPK, HNRNPM, HNRNPU, HP1BP3, HSD17B4, HSDL2, HSP90AA1, HSP90AB1, HSP90B1, HSPA1A, HSPA4, HSPA5, HSPA8, HSPA9, HSPB1, HSPD1, HSPE1, HSPG2, IER2, IGHMBP2, IK, IMPDH2, INF2, INPPL1, INTS11, IPO7, IPO9, IQGAP1, IQGAP3, ITGAV, ITGB1, ITGB4, JUP, KANK2, KHDRBS1, KHSRP, KIF23, KIF2A, KIF5B, KIFC1, KLF10, KLF5, KLHDC10, KPNA2, KPNB1, LAMB3, LASP1, LDHA, LDHB, LIMCH1, LITAF, LIX1L, LMNA, LMNB1, LMO7, LOXL2, LPL, LRPPRC, LSM4, MACROH2A1, MAGED2, MAP4, MAT2A, MATR3, MCAM, MCM2, MCM3, MCM4, MCM5, MCM6, MCM7, MDH1, MDH2, ME1, METTL13, MFAP1, MISP, MKI67, MLF2, MORF4L1, MORF4L2, MRE11, MRM3, MRPL4, MRPL58, MSH6, MSN, MTAP, MTCH2, MTHFD1, MTHFD1L, MTREX, MUC16, MVP, MYH9, MYL12A, MYL6, MYO1C, MYOF, NACA, NAPA, NBR1, NCAPG2, NCBP1, NCEH1, NCOA4, NDUFB11, NDUFS1, NFIB, NFKB1, NHERF1, NIBAN2, NME1, NNT, NOB1, NOLC1, NOMO3, NONO, NOP2, NOP56, NPM1, NQO1, NR4A1, NUCB1, NUCLEOLIN, NUDC, NUMA1, NUP155, NUP85, NUSAP1, ODC1, OGDHL, OGT, OLFML2A, OXCT1, P4HB, PA2G4, PABPC1, PABPC4, PAICS, PAIP2, PALLD, PALM2AKAP2, PARK7, PARP1, PC, PCBP1, PCNA, PCYT2, PDCD4, PDCD6IP, PDE4DIP, PDHB, PDIA3, PDIA6, PEG10, PFAS, PFKM, PFN1, PGD, PGK1, PHGDH, PHLDB2, PICALM, PIGS, PKM, PLEC, PLS3, PLXNB2, PMPCB, POLDIP3, POLR1E, POLR2A, POLR2E, PPA1, PPDPF, PPIA, PPL, PPP2CA, PPP2R1A, PPP6R1, PRDX1, PRDX6, PRKAR1A, PRKDC, PRMT5, PRPF3, PRPF6, PRPF8, PRPSAP1, PRR11, PRRC2B, PSIP1, PSMA6, PSMA7, PSMB5, PSMC1, PSMC2, PSMC3, PSMC4, PSMD11, PSMD12, PSMD14, PSMD3, PSMG1, PSPC1, PTBP1, PTGES2, PTGR1, PUF60, PXDN, RAB10, RAB1B, RAB27A, RAB5C, RACGAP1, RACK1, RAN, RANBP2, RBM14, RBM3, RBM4B, RBMX, RDH11, RECQL, RFC1, RHEB, RHOB, RHOC, RNH1, RPA1, RPL10A, RPL13, RPL14, RPL15, RPL17, RPL18A, RPL19, RPL22, RPL23A, RPL24, RPL26, RPL27, RPL27A, RPL28, RPL29, RPL3, RPL31, RPL32, RPL34, RPL4, RPL5, RPL6, RPL7, RPL7A, RPL8, RPL9, RPLP0, RPN2, RPS10, RPS11, RPS14, RPS15A, RPS18, RPS19, RPS2, RPS21, RPS24, RPS26, RPS28, RPS3, RPS3A, RPS4X, RPS5, RPS6, RRBP1, RRM2, RUVBL1, S100A11, SCRN1, SDHA, SEC16A, SEC22B, SEC31A, SERBP1, SERF2, SERPINE1, SERPINH1, SETX, SF3B1, SF3B2, SFPQ, SHMT2, SHTN1, SKP1, SLC1A5, SLC25A3, SLC25A5, SLC25A6, SLC7A5, SMARCA2, SMC1A, SMC2, SMC3, SMG8, SMOC1, SND1, SNRNP200, SNRPB, SNRPD2, SNRPD3, SNRPF, SPART, SPTAN1, SPTBN1, SPTBN2, SQSTM1, SREBF2, SRI, SSRP1, ST13, STARD7, STIP1, STK38L, STMN1, SUB1, SUPT16H, SUZ12, TAF7, TAF9, TAGLN, TAGLN2, TALDO1, TARS1, TCAF1, TCOF1, TGFB1I1, TGFBI, TGM2, THBS1, THRAP3, TIMP1, TK1, TKT, TLN1, TMEM9, TMOD3, TMPO, TMSB4X, TNPO1, TNS4, TOB1, TOP2A, TPI1, TPM2, TPM3, TPM4, TPP2, TPR, TRAP1, TRIM25, TRIM28, TRIP12, TRIP13, TRIR, TRMT1, TUBA1C, TUBA4A, TUBB, TUBB4B, TUBG1, TXNRD1, UBA1, UBAP2, UBAP2L, UBC, UBE2N, UBL5, USP1, USP14, VAPA, VARS1, VCL, VCP, VIM, VPS28, VPS52, WDR1, WDR18, WDR36, WNT5B, XPO5, XRCC5, XRCC6, YME1L1, YTHDF2, YWHAE, YWHAG, YWHAQ, YWHAZ, ZC3H14, ZC3HAV1, ZFP36L1, ZFR, ZNF622, ZXDC
Column: mmc4.xlsx-EGF_30min_Peptides_Replicate_2-Gene
Caption: Table S3. EGF 30 min Time Course, Related to Figure 3

Paper: PMC6249402 (part 1 of 5)
